Paper: PMC4312057
Source: Rummagene, which extracts columns of genes from supplementary tables. Genes are given as human symbols even where the study used another organism, and not in the table's order.

Column: pone.0116285.s004.docx-0-Gene_Symbol
Caption: designed using Primer 3 software (http://frodo.wi.mit.edu/cgi-bin/primer3/primer3_www.cgi). Primer sequences are provided in Table A in **S1 File**  Tables A-C. Table A. Specific primers used for RT-PCR analysis. Table B. Specific primers used for methylation assay of proximal promoters (600 bp 5’flanking sequence) of the selected genes (first exon starts from the position of 601 bp of the sequence). Table C. Expression of the selected putative tumor suppressor genes in 4-NQO-induced rat oral cancer.(DOCX)  Click here for additional data file
Genes (5): APC2, CCNA1, DDIT4L, PLAAT1, WIF1
